Paper: PMC11597337
Source: Rummagene, which extracts columns of genes from supplementary tables. Genes are given as human symbols even where the study used another organism, and not in the table's order.

Column: pharmaceuticals-17-01508.nxml-Table_4-Gene
Genes (9): AGT, CBX1, DCXR, GLUL, NENF, PIGR, PTGES3, S100A11, SPON1
